Gene lists read by software from the paper's tables and supplementary files (Rummagene). Names were converted to human gene symbols, whatever the organism studied; row order is not kept.

Genes (5): ATG5 ACTB ATG7 FTH1 FTL
Column: 41420_2021_768_MOESM2_ESM.docx-0-Gene
Caption: 2−ΔΔCt method. The primer sequences used for the qPCR are listed in Supplementary Table **1**  Supplementary table 1

Paper: PMC8643357
